Paper: PMC11904916
Source: Rummagene, which extracts columns of genes from supplementary tables. Genes are given as human symbols even where the study used another organism, and not in the table's order.

Column: Table_10.xls-Sheet2-gene
Genes (6): APOA1, CASP8, CBL, CP, DDIT3, IFNG
